Gene lists read by software from the paper's tables and supplementary files (Rummagene). Names were converted to human gene symbols, whatever the organism studied; row order is not kept.

Genes (100): PIK3CB BCL2 HKDC1 PRKCB EGFR EP300 ELOC EGLN2 EDN1 EGLN1 NOS2 IFNG IFNGR1 HK3 TF LDHA EPO NFKB1 EIF4E1B SLC2A1 HK2 PDHA2 ANGPT1 TFRC CAMK2A SERPINE1 CAMK2B VHL MAPK3 CYBB PDHA1 CDKN1A PIK3R2 HK1 IFNGR2 PIK3R3 FLT1 ENO3 PFKL ERBB2 CREBBP MAPK1 HMOX1 MKNK1 TIMP1 IL6R PFKFB3 EIF4E2 PLCG1 ALDOA PIK3R1 EIF4E ANGPT4 CUL2 EGLN3 AKT1 INS CAMK2D PRKCA MAP2K1 RPS6 PDHB ENO2 ELOB RPS6KB2 RBX1 AKT3 IL6 GAPDH TEK IGF1R CAMK2G RPS6KB1 AKT2 MTOR PIK3CD EIF4EBP1 NPPA VEGFA NOS3 ARNT EGF IGF1 PIK3CA PGK1 ANGPT2 ENO1 RELA TLR4 MAP2K2 PLCG2 ENO4 STAT3 PRKCG PDK1 INSR HIF1A MKNK2 LTBR CDKN1B
Column: media-3.xlsx-Sheet1-Unnamed_3
Caption: signaling pathways were also increased within the intermediate cluster with CHD (Figure 2H and **Supp. Table 3**)

Genes (736): UVRAG NHSL3 USP13 USP34 PANX2 SDHC B4GALT4 SERPINB9 PSTPIP2 NUDT18 ANXA2 ADCK2 TRAM2 AIFM1 RAB13 CASP5 TMEM101 ZMYND15 IL4R RRAGB GRAMD2B ATP6AP2 IL3RA UBA3 PPA1 GLYR1 VDR PPM1M METTL9 TNF CDK2 ARRDC4 FYB1 SCD TGIF1 LIPA CLDND1 RNF166 PPP1R18 SPIRE1 HAGHL MPRIP SLITRK4 NSDHL KCNE5 H2BC12 LOXL3 ATP13A3 NBPF14 SEMA4D PCNX1 DYRK1A MYL5 NUAK2 CD2BP2 CYLD ZNF35 SPATA20 MED19 CFAP44 TMEM237 GHRL MXD1 NEU4 GCLM MYPOP PARP10 SLC39A3 MBOAT1 FAM174A SULT2B1 SCPEP1 GUSB FPR2 PM20D2 CYB5R3 TRIT1 MSRA PLAGL2 CUTA SLC9D1 RNF144B PILRB BMP6 COG7 TMT1A DENND5A LSS CDC42EP5 CRAMP1 CCDC112 PRKCD TNFRSF6B KCTD21 NDUFS3 ME1 DENND4C SIRAL1 DUSP23 ITGB8 CUX1 TFPI SETDB2 RPAIN DHRS9 YOD1 SLC10A3 NAGK CEBPA MAP4K4 EIF3K TBC1D8 ST3GAL1 FBXL5 MAN1B1 TWSG1 ACSL4 SELENOM PDHB NSUN7 PLXDC2 SMYD4 ACP5 PHF20L1 BCL10 CD9 RGS12 CEP135 SIGLEC10 SLC16A6 FBXO30 P2RY11 PRR16 PTPRO TOM1 PRAM1 TRIM41 HADHA PREPL NIPSNAP3A MPC2 SUB1 LDHD ZNF696 ING5 PLD3 FOXC1 RAB3IP NF1 ZBTB10 TBC1D4 PFKFB3 CYTIP TUBE1 NBEAL2 PHF21A DDX24 TOMM40L IL2RA SIAH2 CYB5R2 NINJ1 ZSWIM4 NR2C1 ALDH3A2 NXF1 DVL3 SLC25A16 ASCC1 TM2D3 HCK SYT11 NAB1 NPC2 CSF2 EHD1 CRYZ TFAM SEMA3A NBAS POMP ZNF281 IL23A NNMT RSU1 DCAF7 TMEM70 NT5E NHLRC3 ZNF805 IMMT CTSG TIMP2 NR3C1 MCUR1 IL36G GIGYF2 SLC9A6 PCM1 SERPINB1 IFI16 AKR7A2 HNRNPH1 TNFRSF10D SLC25A37 GK5 ZBTB3 GDI2 CHST15 ADGRE3 GLIPR1 CALM2 FNBP4 VRK2 DDOST ABHD17C IL19 SRSF12 RCAN3 NBPF1 CXCL8 FNTA KMO ZMIZ2 MAPKAPK3 MCCC1 UBE2Q1 TJP2 CTHRC1 LRRC14 TBCE ACYP2 SOX4 GRAMD1A CRISPLD2 EGLN1 IL32 PNPLA8 SIX5 PPP1R8 EREG CBLN3 USP12 FYN RAB34 POLDIP3 SLC25A28 VPS45 PTGS2 SNTA1 ELF1 CST3 MAN1A1 PUS3 SAXO6 VSTM1 TTC23 VEGFA UBAP1 DNER AMPD3 ANXA7 HECA MTO1 RLF ENTPD4 JMJD6 VPS26C GJB2 EPDR1 HIF1A SIRT5 TCHH SSBP4 ADCY7 NAMPT NUP62 CACNB3 SRGAP2 LAD1 GLIS3 ZFX TRAPPC2 CHAMP1 TEX264 NADK DIDO1 SMARCAL1 LIN54 ARHGAP17 ARHGAP18 FSD1L IL6 PHETA1 TMEM167B FEM1A SIRPA CITED4 H6PD LRRC8D S100A12 ATL3 MYO1B SPTY2D1 ALG6 ARL5B MAMLD1 F11R NT5DC3 SYN1 GGT5 CEP350 PIGV LPIN1 HPCAL1 GCH1 EIF1B PLAGL1 STAMBPL1 MNDA SLC38A9 TREM1 QSOX1 CEP170 C1RL TXLNA CYP3A5 CD36 FJX1 PGGT1B RALGAPA1 ZFY SPRY1 DTX2 ZFP82 LRIG1 TNIP1 NDE1 ERICH1 PPP3CB WASHC5 UBE2F U2SURP TAF10 CBX4 HEY1 FBXO46 CYP2S1 SEPHS2 PRRC2C GOLM2 CXCL16 MLLT6 SIGLEC5 SOD2 WRAP73 CREBZF ISCU KCTD5 CIPC ARRDC3 CCNT2 TUBA3D VAMP4 NCF2 ZMYM6 PRDM8 TM9SF4 EBI3 ZKSCAN2 CISH GTF2A2 SIL1 POFUT2 FERMT2 TMEM218 NFE2L3 POLE4 ITGAV MET QDPR IRAK3 CCL20 AP2S1 HDDC3 ZBTB2 KRAS ADAM8 ATP5MF TBC1D9 CLEC4E ARL2BP EZR PVR HADHB SLC66A2 STAT4 ZFAND5 NUPR1 LRRC38 MCL1 ANAPC11 PID1 H2AC6 KIF27 B9D2 OCRL NUCB2 ARID2 PTGER2 PON2 NCSTN MYBPC3 SLC37A1 PTPN1 LINS1 PDE8A GZMB RTL8C ADARB1 PNPO VAV1 GRHPR CALN1 MYH11 CLEC4D PRORP CHKA RIPK2 APBA3 PSME3IP1 MAP1LC3A SLC38A7 TRAPPC2L CYP1B1 GATD1 ATP5PD G0S2 RNF10 PPT1 OSGIN2 MYO1D LRP11 FCAMR CYFIP1 CXCL1 OSBPL3 USP14 H2AC20 SIK3 GPR132 WDR7 PCMT1 LAMC1 P2RX1 DEF6 SUCLG1 PTPDC1 RFTN1 SLC35H1 ZNF649 RPL39L MMP10 AP1S2 RFX1 LEPROTL1 AGK PHF10 TBK1 PSPC1 CHPT1 DOP1B PIK3CB RNF181 BTN2A1 C2CD5 MTA3 TUBA1A ZNF232 EYA3 ACTL7B TSPAN7 PRPSAP1 IL1B NBN RNF145 SNX2 TBC1D3G MFAP3 FAM78A UGP2 ARL2 TFPI2 ITGB3 VCF2 CSGALNACT1 PPBP SLC5A3 PTPRJ RDH10 NFE2L2 MCTP1 PTAFR HMGXB4 RASGRP1 HCST ASTE1 IVD RPUSD3 ADORA2A IFI27L2 XBP1 DUSP10 SRPK1 RPGR PDE4B CACNA2D4 VAT1 RAF1 SAMSN1 NLK DCXR CDC14A DOCK11 PPFIA1 RAB8B TUBA1B RUFY3 NR1D2 BPTF ICOSLG ABCC4 TRPV2 ZBTB17 SRGN MED6 HIPK2 CCDC127 PHF20 CHMP4B TM4SF1 ACKR3 C1QTNF1 EPS8 IRF2BP2 SAP30 PIAS3 MBTPS1 CD164 PTPRF RAB29 EDDM3A PRNP CFAP36 NFKBIA MCM9 IL18BP IFRD1 PDCD1LG2 CRKL PPP1R15B WTAP ITFG2 REL TENT5A CLTC SLAMF1 NENF GXYLT1 P4HA1 ACSL1 PPIF JARID2 ARMCX6 DMXL1 TNFAIP8 TNFRSF10B SLC36A4 DLEU7 FHIP1B UBL5 SLAMF6 AGAP3 TMEM168 GALK1 SRD5A3 ZC3H12A BIVM MRPL48 CCR7 MPZL1 LAMB3 LRRFIP2 TNIP3 ALMS1 BCL2L2 SLC16A10 COA3 TMC6 CLOCK MED13 MFAP5 TMEM205 FAM124A ANKDD1A CA12 CYP26A1 PMFBP1 ING3 SPEN EBF1 S100A6 RNF14 TDRD9 TMEM132A C2CD4B A4GALT WASHC3 PIGA TBC1D10C IDH2 TMEM236 NTRK1 BEX3 PPP1R15A TRIP10 UBB RABGEF1 AZI2 IL1A B4GALT1 FFAR4 SLC44A1 ANKRD36B SF3A1 TREM2 RAB27A SLC7A8 SSR1 NUMB LIN7B YIF1B CLEC12A PTGES PGM5 FBXW5 CES3 DDIT4 MAP10 MUSK GFPT2 SLC2A14 UBR1 METTL13 ZNF451 PDE4D BTG1 CLEC16A TNFAIP6 SLC18A1 CD48 H2AC18 CXCR5 HCFC1R1 CDK18 UPB1 RPS6KA1 OSM ZNF28 PSMD9 MMP1 HMGCL PCYT2 CXCL6 BST1 ATP6V1D ACAD8 GPNMB ASCL2 ZYX DERA SAR1A RCN2 RAPH1 DHRS7 MAGED1 MAPKAPK2 TWIST1 PNRC1 CATSPER1 LDLRAD3 NSMCE4A DUS2 COL7A1 RNF20 CLN3 DCTN6 PLEKHG3 CD52 HAVCR2 MGST2 ADCK1 SMOX IAH1 ADORA2B SHROOM3 IRF8 SEMA6B PPP3CC NKG7 ZNF22 CEMIP MRPS6 CSF3 GCLC MMUT SNAI3 MN1 NFATC3 LGALS3 TLR2 FAS MAP3K4 DHDH TMEM144 PIGT ABTB2 BZW1 KATNB1 IL24 GALNT6 ZC3HC1 SNX5 SPRED2 MYO9A ELL2
Column: media-3.xlsx-Sheet1-Unnamed_4
Caption: signaling pathways were also increased within the intermediate cluster with CHD (Figure 2H and **Supp. Table 3**)

Genes (89): GRB10 STOM ATP6V0A2 HLF SLC40A1 MEIS1 ZNF214 NDFIP1 DLK1 ASNS NFE2 TEC DSG2 HEPH DDI2 CSF1 ALDH1A1 TESPA1 IRAG1 PTGER3 TJP2 MAST4 PRKAB1 ZNF33A EHD3 ADGRB3 KALRN GATA2 MMRN1 HHLA2 GFI1B RAB6B HDAC7 WIF1 SERPINA5 MYCT1 RAB27B PLAGL1 STON2 SH3RF2 EXTL2 KLF1 CCNH PRKG2 MPIG6B MTHFR KDM5B ABCB4 CLU PLAT ZSCAN16 LMO2 CPED1 TOX THRB TRPC6 ARHGEF3 TPM1 GRID2 EYA3 GUCY1A1 RIPOR3 GNA14 TEK ITGB4 PTGS1 ACSL1 DST LIMS1 PGAP1 FOXO6 MED12L NHSL2 PRKD1 FHL2 TNIK CTNND1 ZNF521 KLF11 HEMGN CD84 ZMYND8 ATP7B PITHD1 PBX1 RNF24 NDUFC2 ALOX15 MYH10
Column: media-3.xlsx-Sheet1-Unnamed_5
Caption: signaling pathways were also increased within the intermediate cluster with CHD (Figure 2H and **Supp. Table 3**)

Genes (454): SELPLG OCRL SUCNR1 PLAUR GANAB NDUFB11 CSTA RNASE2 PJVK ADISSP LRP3 NPTN TFEC IGSF6 CEACAM6 GNS DCTN4 DGCR6 CCDC9 KIAA0930 NMB LENG8 RAB20 BCL6 ZFP41 RNF175 AMMECR1L CERS6 FEM1C HGF LAMTOR4 CENPB DEFA4 FGFR1 TBL1XR1 UBA52 RPN1 TNKS2 P4HB CANX PKD1 PRTN3 EFHD2 S100A9 CST7 GPCPD1 NRG4 PLAGL2 NDUFA11 SAP30 NDUFB2 TLR2 ERLIN1 NICOL1 HYOU1 HEATR3 HOMER3 RNF144A TMEM170B GALNT3 LYST SLC75A1 SSR4 SERF2 SMCR8 ATP5MJ DGAT1 CLEC7A MRPL23 FGF13 FOXK2 VAMP5 CHCHD5 KANSL3 PHKA2 NDUFB7 SLC38A12 ACBD3 JUND FCN1 NDUFA3 INTS2 PKN1 WDFY1 IGFBP2 MAFK PHPT1 ATP5F1D ZG16B SLC1A3 CREB5 APOBR KBTBD11 MNMIP1 IRAK3 VAT1 HSPA5 BHLHE40 NDUFB1 ELANE EDEM3 KRTCAP2 F13A1 CYSTM1 TOP1MT NTNG2 NT5DC2 SUCO RNASEH2C SEC61G SLC39A9 CIMAP1B LONRF1 S100P AGAP3 VMA21 CHM UCP3 BLTP3A BRIP1 FUOM TOM1 SLPI CREB3L2 TMEM208 BPNT2 FUT4 METTL26 ZSCAN5A PET100 B4GALT5 MICOS10 PALM SOAT1 MZT2B HSP90B1 TRAPPC5 NCEH1 MCL1 OSGIN2 HSPA4L SLC36A4 CRTAP HIGD2A SLC27A4 AGTPBP1 AGFG1 MLLT1 FOSL2 ACTN4 RBKS RBMS2 LYZ BASP1 MROH6 RECK PHKG1 RASGRP2 PHC2 SERPINB8 P2RY13 AP2S1 CITED4 LAMB2 S100A8 AP5B1 CRAMP1 LMAN1 ATP5ME CD93 HNMT AGTRAP HCRT PCBP3 EME2 CDA FOCAD HEATR5B TMEM258 RFLNB HIPK3 ATG7 LPCAT2 ABHD17C PITPNM1 UBE2M ARAP1 RELCH MBD3 MIB1 SLC39A11 TRIB1 AKAP11 STIMATE PKP2 AZU1 MNDA GPR160 PRDM8 SIPA1L3 PJA2 SAP30L ZBTB34 CD1D PBX2 ALDH3B1 MPO ATP5MK MS4A6A SEC24B TIMP2 KLHL15 ADCY9 PGLS NPEPL1 DCUN1D2 FNDC3A PHLDA1 OAF SLC25A29 PPP1R27 FHIP2A PILRA STK11 DGKQ RETN FKBP2 JAG1 RNF217 HLA-G UQCC3 ZNF593 CLK2 HSPB1 DEFB1 KCNE3 CLEC5A COX4I1 RASSF4 PIWIL4 RFNG COX6B1 PEX6 ADA2 MSL1 INTS1 ZFAND5 UQCRQ SLC2A5 MAPK12 MSRB1 ZDHHC24 RAB40AL NOP9 RAB32 QSOX1 SSR1 PYCARD DNAJC5 GRN PCNX3 CPA3 PPIB RNASE3 LY75 PPP1R12C RBM15B CEBPE IGF1R KLHDC7B TYMP RHOU WDR97 FAM174C CCNYL1 TSPOAP1 SELENON MRC2 COPS9 GPI CHID1 HIPK1 PIKFYVE ARSB MFSD12 MAP3K1 MTMR6 ATP6V0B UQCR11 SIPA1L2 TRERF1 SEC31B HSPA13 SLC4A7 NDST1 MEGF8 GOLGA8N DNHD1 PXYLP1 IRAK1 FBLN5 CHSY1 PDXK EREG PDK1 FAAP20 NDUFA13 IL1RAP CEBPD HBEGF SEC24D MOGS B9D2 TMEM107 CALR MTARC1 MRPL33 TPRN ROMO1 TMEM160 UBP1 DNAH1 SSR3 CAPN15 NDRG1 NUP205 HAL AGO4 SCO2 EMB KDM5C RAB40C TPP1 MICOS13 NAGLU EMILIN2 RHOQ ERO1A CYBA CEACAM4 SLC22A15 EIF4EBP2 ADAM15 GSTCD ZNF787 PINK1 CPD LAMC1 CD302 XPOT DOCK11 ATP6V0C CTSG ATP5MC2 EGR1 PCNX1 CLEC12A RAB3D TIPARP AZI2 SLC38A2 CNIH4 DNAJC13 OCLN EXOC8 MEGF6 PRSS57 QKI VAMP8 ADAP1 PDIA4 DPM3 UBE2Q1 SERPINB10 ADNP2 JDP2 PRRT4 KLF4 SRGN BRICD5 ATP2A2 MCEMP1 MYDGF ATP2B1 PRDX5 GYS1 FBN2 RAB44 LRP8 PRSS21 RP2 RGCC SLC36A1 SLC7A1 SPCS3 ESYT2 MGST1 ITPRIPL2 DUS1L CDYL2 NPW ZMIZ2 CFD ENGASE ATOX1 IFI27L2 NAIP FBXL19 FTL NUP214 IL6R DGKG SEC16A MS4A3 CTDNEP1 OTUD1 ZNF865 TRIO TBC1D10B RNF181 TENT5A RANBP2 ZNF438 CAPNS1 NSF DMXL2 ADAM9 LAMTOR2 MYL11 USP25 COG3 SNORC CHRNB1 FIZ1 NLRP3 FNDC3B SDF2L1 MBNL1 ELOB ATL3 ZDHHC19 ARFGEF1 GLS CLEC11A TREM1 TNRC18 NELFB MXD1 BLTP2 ZER1 CLPTM1L PLAC8 FKBP11 TDRD7
Column: media-3.xlsx-Sheet1-Unnamed_6
Caption: signaling pathways were also increased within the intermediate cluster with CHD (Figure 2H and **Supp. Table 3**)

Genes (572): DGKZ FBXO43 PIK3CG NSD2 FOXN2 PRKCD CARMIL2 VEZF1 SRPRA SLC67A2 NPC2 FOXJ3 CCSAP PACC1 MMD SLC35F6 TAF8 TCP11L1 FNBP4 KIFC1 IRF2BPL KPTN SRGAP2 RAB11FIP2 H1-4 SGSM3 CEP152 SUSD1 CCDC88B CEP97 SNX18 SCAF11 UBE2E2 UBFD1 ALG2 ZNF730 MYL12B COPZ1 AKAP9 NCAPH POLG MAN2B1 MAMSTR SNX16 ZFYVE26 SLC7A5 DENND4B TMEM39B DPYSL2 TMEM109 SKAP2 PALD1 ZDHHC17 NCAPG2 SCARB2 RAB11FIP1 ADD1 AP3S1 PLEKHG2 TMED2 SUMO4 SNAP29 RALGAPA2 GEN1 TAF5L MYO5A TLR6 SLC39A10 PDGFC HPS3 RAC2 PFKFB2 ZNF791 CEP78 ZCCHC8 MARCHF1 TM2D1 TATDN3 ARHGAP11A TAP2 SCT CDCA3 ARSA INCENP MLF2 CCDC186 UNC93B1 ZDHHC13 MIDEAS NUDT22 ICMT SYS1 ERCC1 SPC25 MARCHF9 STRN3 RAB11B CUL4B CD2AP PRRC2B HERPUD1 SLC2A8 NCKAP1L KIF17 GAS6 MPEG1 PCIF1 RUFY3 ATP11B H2AC20 LGMN SMIM13 CTSB PTBP3 PHTF2 ZDHHC12 RIPK1 DRC10 CDK1 ITM2C RPGR CIT U2AF1 KIF14 FRYL MPPE1 MARCHF7 ZBTB10 SPCS1 ZNF592 ZNF487 H4C8 JCHAIN FBXO11 TUBGCP6 COBLL1 SFT2D2 MAP1A SEC23A ADM2 TACC1 MAP2K1 SHD DUSP5 ATP6V1E1 IFT20 APH1A LHFPL2 ZBTB33 MAPK7 SMURF2 ENPP2 LRRC37A2 MAPK9 SVIP MROH1 UBXN4 RBM44 NFYA ACAP2 DYRK1A DNAJC25 BRI3BP ZZEF1 NUDT17 GPR137C PRMT2IP RNF122 KLLN DNAJA1 SUPT5H ZSWIM8 MAP7D1 MAPKAPK2 TENT4A RNF113A C12orf75 STAMBPL1 APP SEC11C ALDH2 SPCS2 STRADA SEL1L3 PLXNB2 LILRB4 ANGEL2 SMYD4 TMEM41B SDR39U1 PBX3 TASOR CHMP5 UGCG MTMR14 ZNF143 RMC1 TM9SF1 GRB2 RNASE6 STK11IP NUDT1 PTPN1 CCDC50 SLC71A2 SORT1 PLD4 ST6GALNAC4 H2AC11 STT3A IRF7 USF2 ZKSCAN5 CLIP1 TMBIM6 PROC SMCO4 UBR2 ARID3A ALG5 KIF20B CORO1C CCDC12 CBX6 HMSD LILRA4 P2RY14 DERL3 NR2C2 SKA3 NUP160 CHMP4B TGFBR2 PTPRS COX17 NDC80 E2F7 MYO9A CLEC4C DMXL1 HACE1 SLC25A28 CCP110 NGFR CORO1A COPE ZWINT WDFY4 SMURF1 ZNF449 TP53I11 TCIRG1 CAMSAP1 SFMBT2 KLHL20 SIDT1 NDUFA7 GGA2 DMTF1 CCDC88A BTAF1 ACTR2 ACSL3 DIAPH3 TGFBI CREB3 OPN3 N4BP2 BUB1B SPSB2 NAGA CFAP119 CHPF NCAPH2 CLASP2 EXOC6 ARHGAP24 RELL2 MGAT4A NAA40 SLC25A14 HIVEP1 CTSZ TMPO CDCA2 DAB2 HMGXB4 ANLN MELK CEP350 SLC15A4 ZNF519 CEP55 SHCBP1 CDK5RAP2 JAML ANG HLA-DRB5 MTDH SIN3A DHPS ZMYM6 RBL1 SEMA7A CDKN2C DOCK2 FANCD2 ANAPC15 ZNRF2 RAB4B RRBP1 DOCK8 DEPDC1B SFXN5 RASSF2 MIA2 RAP1GDS1 SELENOS ZNF384 CCDC18 PRMT7 SEC61A2 PHF20L1 ESPL1 PAXX ARHGAP11B TNNI2 CARD11 C3orf62 IKZF4 KCTD5 NCAPD2 UVRAG PAFAH2 DNAJC1 ARMCX6 SEC61B BLTP3B PSENEN CD180 RNF145 SRP14 PRR11 CADM4 TRAF4 CYP20A1 AURKB ZFAND2A GBF1 STRN4 MASTL SMC3 PLPP1 PARP10 ZFAT PREX1 RAI1 PRC1 PIP5K1A METTL4 H1-5 PTS KIF11 NOTCH4 ADGRG5 NUCKS1 IGFLR1 SASH3 FBXO5 RER1 TNFRSF21 TMED10 TPM2 MIS18BP1 HYI HELZ BRCA2 OGT SSR2 TOP2A BCLAF3 EIF5A2 RAD51AP1 ATG12 TUBG1 H2BC13 LMF2 ELF2 ARF6 PTCRA CYRIB PBRM1 FAABTP MDFIC ECT2 SGO2 TMEM39A ZNF668 SLC16A4 RING1 NFATC2IP CYP46A1 DCPS CDC25C NIN GDI1 NAGK MED15 C21orf58 MED30 GABARAPL2 IDH3A TUBB6 DEPDC5 CRYBG3 TRIOBP ACBD5 ERLEC1 FIRRM CYBB CYP2U1 KLC1 RRAGC DNAJC27 SPC24 DENND5B UBE3C MKI67 DDX47 MYO9B STN1 MS4A4A KCNA5 MAP3K2 CENPE MED14 CEP120 TACC3 SKA1 NEK2 FLNB ETV2 C15orf61 MSH5 HS3ST1 DYNC2I2 PLP2 LMNB2 TMED5 CSGALNACT2 CDK2AP2 AKAP13 GZMB FAM76B PPM1J IQGAP1 LMAN2 INPP5F HNRNPUL1 CKS1B DIP2A PIAS3 ARCN1 SLC20A1 SETD5 NNT ASPM RBL2 MAGT1 HERC5 ARL4C LSP1 RNASET2 SH2B3 VEGFB IKZF1 ZBED8L CD68 KNTC1 IRF8 RBMS1 MON2 RASGEF1B RTKN2 SP3 PIP4P1 SPICE1 MAP2K6 FBXL22 IL3RA CEP43 IL6ST SLF2 MAST3 BMF CNPY3 KBTBD2 TM9SF2 INPP4A PACSIN1 SNX9 POLK ANTXR2 MPC1 TGOLN2 ANKFY1 ACYP2 MPHOSPH9 SUZ12 RCAN3 CDH23 CLIC3 SERPINB2 VASH2 ATXN7L3 GTSE1 ATP6V0D1 CEP85L SLC38A10 SHQ1 IL18BP ARHGAP4 TUBB AP1S3 NEMP1 ST14 HPS5 ZNF417 ABHD12 TMEM8B LMBRD2 UBALD2 CYTH4 MRTFB PDPK1 SMPD3 ZNF335 PI4KA INAFM1 SERTAD3 NIPA1 NAPA MYL12A LPGAT1 ITCH PIK3R5 TRNAU1AP LIMK2 BTLA ARHGAP33 ZNF212 NUSAP1 OTULINL SH3D19 TUBGCP3 CSF2RA ATG13 ATAD2 POLB VPS13C ALMS1 FMN1 SPPL2A GAPT POLR2J2 H2AZ2 KNL1 SPAG9 SPAG5 EBLN2 TBCC AP1S2
Column: media-3.xlsx-Sheet1-Unnamed_7
Caption: signaling pathways were also increased within the intermediate cluster with CHD (Figure 2H and **Supp. Table 3**)

Genes (124): ABR GABARAP S100B MAPK3 GOLGA1 ZNF621 PLBD1 DTX4 GPRC5C RUNX2 ADRB2 SOWAHD SETD1B TRIM41 GORAB PAK1 UPK3BL1 B3GALT4 EFNB1 RC3H1 VPS41 NXT2 TMEM81 C9orf72 SLC27A1 TPH1 CLEC4A IL17RA PASK CCDC154 VASH1 RAB33B UVSSA FKBP15 SCPEP1 CFAP410 MS4A7 TNS3 MTM1 GPR183 HDAC9 AHNAK KCTD12 CCDC157 RAB4A EPN1 ACOX3 ANKHD1-EIF4EBP3 FBXO46 MSANTD2 FBP1 UTF1 RSKR KCNE5 MEF2D APAF1 SLC46A3 ZBTB41 SAMHD1 TIFAB ELF4 ZBTB3 GNAI2 SEMA4A UBXN2B S100PBP EAF1 ATP13A1 ZNF575 WBP1 AKNA ZSWIM1 RALGAPA1 FCHSD2 AGAP5 ITGAX SPECC1 ZNF320 MYO18A SBNO2 ZNF816 IL13RA1 TRDMT1 TYROBP B3GNT7 ZNF641 SSH1 RAP2A EIF2AK4 AGER UBL7 ZNF777 TSC2 STK38L HSCB GPX1 CD86 NCF2 PEDS1 ZNF736 STAC3 ZNF236 LPXN TEF RBM47 RTN4RL2 PROCA1 FGL2 BIK NOD1 PTPN9 DHTKD1 PPIP5K1 RAB31 CERK FAM177B EXTL3 LGALS1 ZMYND12 CSF1R ATP2B4 SLC61A1 MBTPS2 WDR26
Column: media-3.xlsx-Sheet1-Unnamed_8
Caption: signaling pathways were also increased within the intermediate cluster with CHD (Figure 2H and **Supp. Table 3**)

Genes (796): RBPMS LRRN1 ROBO4 DNAJB9 PREPL SCAPER ZNF573 FAM174B FAM133A C1R CCDC42 COL24A1 GSTO2 PLD2 NOA1 SOCS3 STARD10 ZNF391 ANKRD28 COQ10B ZNF445 MAN2A2 GLB1L DPYSL3 KRABD2 STAT4 DYNLT3 ACBD4 GPR146 DUSP18 PARP3 PCED1A POLI RAB13 SNX21 TMEM42 ZNF334 ZNF329 HHEX MACC1 IQGAP2 EEF1AKMT3 CCDC184 KDELR1 NPR3 GNAI1 KDM6B BCL9 L3MBTL4 THNSL2 MRNIP PIK3IP1 SELENOM EGLN3 CES4A SYTL4 PLEKHA4 RNF220 EBPL SIK3 ARHGEF3 GRINA GABARAPL1 ZFC3H1 JUN PIGZ WDR35 TNFSF10 CRYGD SLC6A16 DORIP1 FOXO3 PLAG1 H1-0 ZNF404 SAMD9L MAFF PLOD2 RPH3AL SLC35G2 ZNF20 BEX5 STAT6 MDK NDRG2 ZNF546 PLEKHB1 C11orf71 NPDC1 MECOM ETV3 ARG2 PER1 FBXW9 UFC1 DPEP3 PABPC3 ZNF583 ZNF264 KPNA5 CHIC1 EID1 RHOC ZNF415 MIEF2 SYT5 CROCC ACAP1 C1RL EIF2S3 ABCB1 KCTD11 SPATA2L AOPEP SPATA7 PDE6G GGT7 EVI2A C19orf73 UBE3D PDLIM2 IER5L ABCA5 TATDN1 DPEP2 CNN3 PGBDF ZBTB37 LIPA PTK6 F11R COMMD6 RNMT ID1 EIF4EBP3 RAB33A TNS1 MYCT1 GPATCH2L ZNF394 ERLN ZNF844 KRT18 CASP4 RACK1 MARF1 PDGFD NKAIN2 UCHL1 MEIS1 NR1H3 NEU1 CHMP2B MMP28 CIRBP LYRM9 C19orf38 DHFR2 VN1R1 ZNF709 ZNF358 CXCL2 INTU MTURN SPP1 RAB37 ZNF667 TLCD5 NRIP1 CFAP210 ZNF267 ENPP4 KLHL9 BST2 FAM184B TMEM91 CCDC102B FAM169A VPS51 ABHD1 ANKDD1A KICS2 SBDS NOP53 IL17RC SPMIP4 OBSL1 NFATC2 NYNRIN KIAA1191 RLN1 KANK1 SHISA2 ZNF274 HEXD NUDT16 TAB2 KLF5 ZNF234 VILL CBX2 ATP6V0A1 TPBG PRPF40B AVP HES1 PRKG2 BIVM CHST12 UBOX5 ABRAXAS1 SLC1A6 NKIRAS1 ATG16L2 EIF2A CCDC175 CNKSR1 IDNK PRMT2 TRIQK GCC1 ZNF467 CCDC30 FSTL3 EFCAB14 BMERB1 RGPD5 SELENOP PRR15 CYP3A5 MLF1 ARMCX4 ZXDB LIPE SORBS3 TIMM9 CARD8 PHLDB3 HDX RNF215 ACVR2A STAT3 PRDM11 PNMA1 ANKRD49 ANKAR NT5C3B ZNF880 NAPB HELB CEP68 TESPA1 ZNF571 PHF1 HOXB4 TRIM73 NEK5 CISH MAP1LC3A FBXL8 DLK1 CHST13 TCAIM FGGY CRTC2 ZNF37A BEX1 SCARF1 NBEAL1 PPM1N DDAH2 MANSC1 CFL2 IL18 PAQR7 SLC16A11 MMAA SAMD13 SVIL EVI2B LPP C3orf80 USP51 SETBP1 HYPK PLD3 CCSER2 HLF PIGM IFITM3 IDS ZNF331 TMEM150A SPATA20 SYT1 ZNF181 NFKBIZ BCL2L2 ZNF677 NBL1 CEP70 SHF CREB3L4 NIPAL3 CARMIL1 SLC16A7 TMC8 VWA5A ZNF14 CCDC171 EIF3L LIMCH1 STMN3 CD164 RSRP1 ZNF354A POMGNT1 ZNF552 AP3M2 MAPK8IP3 CRELD1 GDPGP1 CRYZL1 SMOX ADAM8 MMP2 CXCL8 IL27RA SAT2 SENP7 SCN1B ZBTB4 MPHOSPH8 EIF4A2 FXYD5 CNOT4 LST1 TSPYL5 SYMPK CES2 EEF2 ARMCX1 CYB5R1 LDAF1 SPEF2 TMEM59 RTKN ANXA4 DCAF16 CATSPER2 FHIP2B TTC28 FAM219B TMEM17 SERPING1 COG1 CD300A ZNF136 CBFA2T2 KHDRBS2 EEF1A1 CTSS L3MBTL1 SLCO3A1 ZNF302 CAPN12 TAOK3 SORL1 SAMD10 C1orf162 RBMX2 IGF2BP2 AFDN STX3 POU5F2 RXRA MAML3 VPS8 IL12RB2 FNIP1 FMO5 HOOK2 HSPA1B EGFL7 ZFHX3 OPTN TUBA1A ZSCAN21 SYPL1 KHDC4 TSPAN10 PORCN EFNA4 CEACAM1 ZNF32 PPP1R15A CFH AP1G2 CLEC2B INPP4B DAPK1 CD52 IGBP1 LPIN1 ZNF426 GINM1 DZANK1 LRRC23 TAMALIN PGPEP1 RNF11 ZNF501 HSBP1L1 TMEM98 RGS14 TSPYL2 TMUB2 CLEC9A TLR3 PIK3C2A ZFAND1 ICAM3 ZSCAN18 NEK3 ARHGAP15 TMOD2 TSC22D3 ZKSCAN1 UQCRB PNRC1 IL15 CLIP4 MPG BAG3 ROBO3 OXT GUCY1A1 C9orf43 CCDC159 MLLT3 ZSCAN30 HOXA7 DUSP1 PADI4 ANKRD6 SESN3 BCL2A1 ZNF189 ARHGEF40 NFAT5 TSPYL1 HERC3 PTPRM LDOC1 ARB2A ICA1 GPRASP2 POLG2 SPMIP6 PRRT1 RSL1D1 TMEM140 PRSS27 RSAD2 EIF3E CAPN7 ZNRF1 LETM2 CLIC2 HSD17B14 HOXB5 ZNF165 GNA15 PROM1 LRBA FAM47E CLN5 PTGER4 NKX2-3 SLC16A5 FZD1 FRMD4B NBEA CYB561 FBXO44 ZNF461 LRP6 PTMS NHSL2 FHL3 ZNF83 ZNF654 PRRT3 ARL14EP TMEM38B CATSPERG ZNF324 BEND7 TPT1 RIMKLA CALN1 CD244 ZNF425 ITGA9 ACACB ZNF277 BIN1 NAP1L3 IL12A DUSP15 MPZ DTX3 ANKRD42 TM4SF1 GCNT4 ABHD14B ZNF148 GLIPR1 DNAJC4 RIC3 RABGAP1 PDE4DIP MX2 FOSB STING1 NPHP3 CTSF SERP1 ZSWIM4 LY6G5C ABLIM1 XRRA1 PLAAT4 CTSO HOPX B3GNT5 HOXB2 HMGA2 AKT3 ARMCX3 DNASE2 RIMOC1 ATXN3 PFN2 VIM PRXL2C TVP23A TMEM163 ADGRG6 TMEM168 PGGHG USE1 CCDC102A CLIP3 EMCN TOMM7 CHIC2 SLC38A6 ATF6B ZFP36L2 SLC17A5 SWSAP1 MAP9 CPED1 CAPS ZNF462 H2AC25 C1orf216 HTR1F RSL24D1 CCDC7 NUDT14 SERF1A LAPTM4A SEPTIN6 SAMD9 GATA3 ETFRF1 SCN9A ZNF780B CAMTA2 CALCRL BNIP3L GCNT2 MAP3K6 THBS3 SRSF5 ELMO1 CAMLG ANKRD65 HINT1 CCDC146 RGP1 YES1 CLDN15 TLCD2 CCDC57 NACA2 PCP2 TBC1D25 EIF3D PNRC2 JHY FHL1 NEU4 EXOC7 NPM2 PHLDB2 TSC22D2 CHRM3 SCRN2 ERICH1 ATP1B1 AGAP2 PAQR6 NIPAL2 CAVIN1 NOG PDE6B ALDOC SKAP1 SULT1C4 TRIM4 UCN TNNT3 PRKAG2 SNURF SCRN1 ZNF525 NFKB2 TMEM144 NR4A2 BMPR2 TAF1D MYH11 ZNF433 ZNF662 MYADM ZNF491 PCNX2 ARMCX2 DSG2 MBOAT7 ELAPOR2 BAALC SSBP4 RAB9B PCBD1 NCKAP5L GASK1B ZFP90 TRIM23 ZNF503 LONP2 SPAG8 AIF1 PCF11 ZBTB8A RAPGEF2 ETV5 H2BC21 CHPF2 RBM23 LDLR TCEAL2 ZNF561 MLH3 RNF125 CYLD GLMP PRPF6 FOXN3 DST KRT8 SESN2 PRKD3 CRYL1 ALG13 SMDT1 DNAJB6 ZNF581 FAM222B STARD9 KLHL3 SIL1 COL9A2 NANOS3 NAP1L5 EIF3G ZNF597 FBXW11 ZNF568 FOS SWAP70 LMO7 ZNF322 NICN1 MSRB3 BIRC3 CDK18 TCF7 RGL2 TMEM125 PTGS2 ZNF219 C1orf21 TRMT10B TNFSF12 DOCK6 PGLYRP2 FBXL18 TSPAN2 IFT70A GPRASP1 NACA RASA4 RBCK1 ZBTB21 TRPS1 CEBPB PHF20 ARRDC3 TBC1D8B ARSD CBX7 RIPK3 EID2B TM2D3 IFI44L MAGED2 ZC2HC1C UXT WNT2B ZNF521 SLC25A30 LYSMD2 STX12 CEP126 TSPAN31 NME3 ZCWPW1 ZDHHC21 CD44 LETMD1 CSAD BEX4 ADAM28 BEX2 ZNF429 HSD17B11 C17orf67 CFAP68 ZNF879 CFP CD109 SERINC1 DDIT3 PURB PFDN5 ARHGEF17 PPP1R3B AASS TFE3 CRHBP TK2 HOXA3 DNASE1L1 TSC22D1 PATJ PLEKHA5 PTPRC SERPINB6 TFPI HOXA6 BSPRY GALNT11 CYYR1 ACOT11 FTH1 TIGD1 STXBP3 PRR4 FAM227B SOCS5 PGBD4 PRR5 CELF2 ZBTB20 ZC2HC1A HSPA1A SPINT1 RASSF6 TMEM67 DUOX1 PABPC1 FAM171B
Column: media-3.xlsx-Sheet1-Unnamed_9
Caption: signaling pathways were also increased within the intermediate cluster with CHD (Figure 2H and **Supp. Table 3**)

Genes (200): CABIN1 NOMO3 MIDN EPHB6 IGFBP6 MALT1 GBA2 NREP TIAM2 ZNF827 MAPK6 PTPN4 SGPL1 RNFT1 DENND4C EPCIP UBE2R2 SARAF RAB39B FXYD7 YY2 CNNM4 DYNC2I1 JARID2 ZFYVE16 RNF19A CEPT1 CLSTN3 SERTAD2 VSTM4 SUPT3H ACY3 C6orf62 DPYD SUSD6 CD53 ZNF793 MFSD8 PCGF1 NPTX2 ATAD2B ADAR CLCN6 GSTA4 STK17B ACP5 C2CD2 LMTK2 ARIH1 MSL2 ARHGAP44 HYCC2 WDR37 IFFO2 WHRN ZNF345 RORB FAM168A TRIM66 DCBLD1 ICAM1 GNPTG RERE ARID2 FHIP1B DDHD1 PTK2B KAT2B LY96 ZNF471 SLC60A2 ZNF383 MGRN1 ZNF527 THAP6 PDE7A DENND6B RAP1GAP2 WAC ACOX1 TMEM260 TBC1D10A SDK2 LZTFL1 CCDC92 VPS18 TASL RBM4 TMEM273 DENND11 CREG2 CERS4 SLC18B1 FAM78A FBXO36 FMNL1 SPON1 PIGO ZC3H12B CUX1 ZNF169 ZNF513 ARID4A TNFRSF4 NBPF12 DENND1B ZNF75D ZNF624 SNRK RAD52 PAM SLC67A1 ECHDC2 TRIM45 CCR7 ZNF836 VPS13B RUNX3 ZNF570 BCO2 ATP10A RAPGEF6 FAT3 MYO15B LILRB3 ATP6V1G2 NEK6 RAB11FIP4 MREG U2AF1L4 SLC4A8 DNMT3A WDFY2 DENND1C KAT6B ULK1 RASAL3 TES HCST TMEM127 C1QTNF12 DOLK MEMO1 CALHM2 TRIM3 IRF2BP2 JAM2 ZNF66 MARK4 TMEM229B FSIP2 HOXA4 IFI44 FUT7 RABL2A ZNF319 NOTCH1 CMTM4 CAPG SATB1 CYSLTR1 TTC3 KCNK17 ITGAL BCL2 CHRDL1 KATNIP ZNF43 PLEKHO1 DNAJB5 ZNF565 VSIR FRMD4A NFIL3 S1PR2 ZKSCAN4 AGO3 DUSP6 SEMA4D ICA1L CASP8 BCL9L ARHGAP5 CDKL5 CPNE3 MEIG1 MAF NEGR1 SYTL3 ZNF500 ZNF254 PALLD PILRB XYLT1 CLNK ZNF419 ABI2 GNG10 TNFRSF18 CARF
Column: media-3.xlsx-Sheet1-Unnamed_10
Caption: signaling pathways were also increased within the intermediate cluster with CHD (Figure 2H and **Supp. Table 3**)

Genes (181): PAN3 ZFYVE1 C4orf36 MFAP4 ZNF292 ETS2 TRAFD1 CLCN3 ANKIB1 TMEM187 HCFC2 MAN1A1 IFIT5 ZNF141 SPRY1 PTGER2 GSDME UEVLD AMPD2 SLC60A1 PLK3 MAN1A2 PCSK7 ITGA4 INPP5E SMAD7 TAPBPL NPC1 SPRY2 FOXK1 LRRN2 TRPM2 ZMAT3 GANC TRRAP ZC4H2 DNAI4 KCTD13 PLXNA3 SLX4IP TMEM79 ZNFX1 ZNF875 LAIR1 OAS2 LRRC26 SH3RF1 ZNF117 SCN3A MKLN1 C22orf15 ARHGAP26 GPR75-ASB3 KLF6 CNIH3 KRABD4 AOX1 TNFSF4 ZEB1 LYSMD1 ANKRD46 CYGB ARHGAP25 SYNJ2BP SLC9B1 UNC5CL TBKBP1 B3GNT2 FAAH TTC9C PANX2 CROT RNF170 GGT5 ADA SPACA9 TBC1D16 TMEM200A CCDC122 THSD1 PRKAA1 PEX26 NIPSNAP3B MSI2 RARRES2 RANBP6 TNFSF8 TRIM56 TMEM210 BCL11A ELK4 EFCC1 PMAIP1 VAV3 ZNF416 ABCG2 DOP1A MYCBP2 PLA2G1B KCTD2 MATR3 MED13L BLCAP UMODL1 MOB3A THAP5 ZNF71 PLGLB1 GAB2 CFAP92 PARP14 ZSWIM9 SH3KBP1 ZNF574 TARBP1 LTO1 EFR3A LRCH1 PALM2AKAP2 CLIP2 BAHCC1 MN1 ADAM17 ENAM KRABD3 TRANK1 FGD6 RAB5B ZSCAN29 DND1 LIN7B ZNF772 STAP2 CAPS2 ERAP2 TBCK KBTBD4 AFF1 SCAI CD200 IL7R ZDHHC18 AGPS SEMA6B SIDT2 MIGA1 RTN4R HHAT R3HDM2 CELF1 GPR150 ATP1A3 TMEM123 ODF2L LPAR6 ZNF771 MAP3K9 LY9 ZNF70 ANKS3 DISP2 FNBP1 RTL10 LRRC2 PAM16 CBL SMAGP GNA12 CASTOR1 OPRL1 TIGD5 ARL17B ERMARD ZNF26 CUBN S100Z SAP25 HSD17B6 NRXN2 RGL4 PRORP
Column: media-3.xlsx-Sheet1-Unnamed_11
Caption: signaling pathways were also increased within the intermediate cluster with CHD (Figure 2H and **Supp. Table 3**)

Paper: PMC10081177 (part 4 of 4)
